Paper: PMC8495614
Source: Rummagene, which extracts columns of genes from supplementary tables. Genes are given as human symbols even where the study used another organism, and not in the table's order.

Column: ijgm-14-6343.nxml--ImmuneCell
Caption: > 0, P < 0.05. The corresponding immune cell marker genes are shown in **Table 2**  Correlation Between Immune Cell Marker Molecules and the LRP1B Expression LevelB cellCD79ACD8+ T cellCD8BCD4+ T cellM1 macrophageIRF5PTGS2M2 macrophageVSIG4MS4A4ANeutrophilITGAMCCR7Dendritic cellHLA-DQB1HLA-DRAHLA-DPA1CD1CNRP1ITGAX
Genes (14): CCR7 CD1C CD79A CD8B HLA-DPA1 HLA-DQB1 HLA-DRA IRF5 ITGAM ITGAX MS4A4A NRP1 PTGS2 VSIG4
